Paper: PMC6162315
Gene lists read by software from the paper's tables and supplementary files (Rummagene). Names were converted to human gene symbols, whatever the organism studied; row order is not kept.

Column: 41598_2018_Article_32944.nxml--Unnamed_0
Caption: peripheral 15(S)-HETE, AEC and cytokines. 15(S)-HETE alone yielded an area under curve (AUC) of 0.6**3**  Areas under curve (AUC), cut-off values, specificities and sensitivities of assays to diagnose EoE15(S)-HETEAECIL-4IL-5IL-6IL-10IL-13IL-12TNF-a
Genes (6): IL10, IL13, IL6, IL5, IL4, TNF
